Paper: PMC10065259
Gene lists read by software from the paper's tables and supplementary files (Rummagene). Names were converted to human gene symbols, whatever the organism studied; row order is not kept.

Column: pone.0283869.s011.xlsx-Sheet1-82_common_elements_in_LF1_2_and_NMD_genes
Caption: data (both blood and muscle): Gene Expression Omnibus repository, accession id GSE132741. 2. Lipids: **S3 File**  List of 82 genes previously reported to be associated with neuromuscular disorder among the muscle genes with factor loadings whose absolute value is above 2.(XLSX)  Click here for additional data file
Genes (82): ABHD5 ACADVL ACTC1 AFG3L2 ALPK3 ATXN1 CACNA1S CAPN3 CASQ2 CAV3 CHRNA1 CHRNB1 CLCN1 COL6A1 COL6A2 COL6A3 COQ5 COQ9 COX6A2 CPT2 DCAF8 DMD DST ETFA ETFB ETFDH FHOD3 GYG1 HSPD1 HSPG2 ITGA7 KCNJ2 KIF1B KIF1C KLHL9 LAMA2 LAMP2 LITAF LMNA MB MFN2 MPZ MSTN MYH14 MYH3 MYH8 MYL3 MYL4 MYOD1 MYOT NEB NEK9 OPA1 OPTN PFKM PFN1 PHYH PNPLA8 PYGM RAF1 RBM20 RYR1 SCN4A SCN4B SDHA SLC16A1 SLC25A20 SLC25A4 SORD SUCLA2 SUCLG1 TMEM43 TMEM65 TNNT2 TOR1AIP1 TPM3 TRDN TRIM54 TTN VAPB VPS37A WNK1

Column: pone.0283869.s012.xlsx-Sheet1-CD74
Caption: the remaining 507 genes have not been associated with a muscular phenotype so far (**S4 File**)  List of 501 genes with factor loadings whose absolute value is above 2 that have not been reported to be associated with muscular phenotypes so far.(XLSX)  Click here for additional data file
Genes (499): ABCB4 ABCD3 ABCF2 ACAA2 ACACB ACAD11 ACADL ACOT13 ACSL1 ACTR3 ACYP2 ADAMTS5 ADGRF5 ADGRL4 ADI1 ADIPOR1 ADIPOR2 AKAP1 AKR1A1 ALDH4A1 ALKBH5 AMFR ANAPC5 ANGPTL2 ANGPTL4 ANKRD10 ANKRD28 ANKRD40 ANP32E ANXA1 ANXA2 ANXA4 ANXA7 ARFGEF1 ARHGDIA ARHGEF1 ARL6IP5 ARL8B ARPC1B ARPC5L ASB10 ASB14 ASB2 ASNSD1 ASRGL1 ATP5F1B ATP5F1C ATP5F1E ATP5PD ATP5PF ATP5PO ATP8A1 AXL BCKDK BDH1 BNIP3 BPGM BTBD1 C10orf71 C17orf75 C1QA C1QB C1QC C3orf38 CAP1 CAPNS1 CAPZA2 CCDC50 CCDC80 CCDC91 CCL15 CCL23 CCNG1 CCNY CCPG1 CCSER2 CD300LG CD63 CDIP1 CDNF CDV3 CEBPG CHCHD3 CHORDC1 CHPT1 CILP CIPC CLEC16A CLIC5 CLIP4 CLUH CMBL CMYA5 CNOT7 COA5 COL14A1 COL5A3 COL8A1 COPS4 COQ10A CORO6 COTL1 COX5B COX6C CPD CPEB4 CRIM1 CS CSDE1 CTSB CTSS CTSZ CUL3 CUL5 CYB5B CYC1 CYP4F22 DAB2 DCAF11 DCAF6 DCUN1D2 DDX1 DDX24 DLGAP4 DLST DNAJA2 DNAJA3 DNAJA4 DNAJC27 DPP8 DPT DRAM2 DUSP26 DYNLL2 E2F6 ECH1 ECI1 EEPD1 EFHD2 EIF2S2 EIF4EBP2 EMP1 ENSA EPDR1 ESRRG EXOC6 FABP3 FAF1 FAM131A FAM20B FASTK FBP2 FBXL17 FBXO3 FBXO40 FECH FERMT2 FKBP3 FKBP4 FLOT1 FNDC1 FNDC5 FNIP1 FOXO4 FSD2 FUNDC2 FYCO1 FYTTD1 GALNT1 GHITM GID4 GINM1 GLUD1 GLUD2 GNAI2 GOLGA4 GOLPH3 GOT1 GPBP1 GPCPD1 GPD2 GPNMB GPX1 GRB10 GRSF1 GSTM1 HCFC1R1 HDLBP HERC3 HIBADH HIPK3 HK2 HLA-DQB2 HOMER1 HSDL2 HTATSF1 IBTK IDE IDH3G IGDCC4 IGFBP4 IL13RA1 IMMT IPO5 IQGAP1 ITGAM ITGB1BP2 ITIH5 ITM2A ITSN1 IVD KAT2B KCMF1 KCTD9 KIAA0232 KIAA0408 KIAA1191 KIF13A KITLG KLHL24 KLHL34 KPNA1 KPNA3 KPNA4 KPNA6 KTN1 LAPTM5 LARP4B LCP1 LGALS1 LGALSL LGMN LOXL1 LPL LRIG1 LRRC14B LRRC2 LRRC20 LRRC39 LRTM1 LSM14A LSP1 LY6E LYNX1 LYPLA1 MAGED2 MAP2K4 MAPK12 MAPK14 MAPK9 MARCKS ME1 ME3 METTL21C MFN1 MGST1 MGST3 MIMS1 MMP12 MOSPD1 MPC2 MRC1 MREG MRPL18 MRPL30 MRPL42 MSI2 MSRB3 MTCH2 MTFR1L MTUS1 MVP MXRA8 MYADM MYADML2 MYBPH MYO1C MYOM1 MZT1 NAA50 NAMPT NAP1L4 NARF NCOR1 NDUFA3 NDUFA8 NDUFB2 NDUFB5 NDUFB6 NDUFC1 NDUFV3 NEK7 NFS1 NNT NOMO1 NOMO2 NOMO3 NR1D2 NRAP NRDC NUDCD3 NUDT4 NUDT4B OSBPL6 OXCT1 OXSR1 PADI2 PAIP2B PAM PCMTD1 PCMTD2 PCNX1 PCOLCE PDE4A PDE4DIP PDIA3 PDK1 PDK2 PDZRN3 PERM1 PFKFB2 PGM2 PHF20L1 PHLDB1 PHTF2 PITPNC1 PKIA PLA2G12A PLA2G7 PLEKHB2 PLEKHO1 PLIN2 PM20D2 POLDIP2 POLR2M PPIP5K1 PPM1A PPM1L PPP1R2 PPP1R2B PPP1R3A PPTC7 PRDX3 PRDX6 PRKAA2 PRKAB2 PRKAR2A PRUNE2 PSME4 PTGR2 PTP4A3 PTPN3 PTPRB PUM2 PXDN QSER1 R3HDM1 R3HDM2 RAB12 RAB28 RAB5B RABL6 RAP1GDS1 RAPGEF1 RASD2 RASGRP3 RAVER2 RCAN2 RFK RHOT2 RHOU RMDN1 RMND5A RNF11 RNF114 RNF144B RNF150 RORC RPS6KA2 RRAGD RRBP1 RXRA SAMM50 SAR1A SATB1 SCRN3 SDCBP SERPINB6 SERPING1 SETD3 SETD7 SH3GLB1 SLAIN2 SLC25A11 SLC27A1 SLC2A4 SLC35E1 SLC38A3 SLC41A1 SLC47A1 SLCO3A1 SMARCD3 SMCO1 SMIM10L1 SMIM13 SMOX SMPDL3A SMYD1 SNX13 SORBS2 SPAG9 SRL SSC5D ST3GAL6 STAB1 STBD1 STOM STON2 STRADB STRN3 SUCLG2 SUDS3 SYMPK SYNJ2BP SYNPO2 SYPL1 TAGLN2 TARS3 TBC1D1 TBC1D16 TCEA3 TEAD1 TEX2 THBS4 THOC7 TIGAR TIMM17A TIMP2 TIMP3 TIMP4 TLK1 TMED9 TMEM126A TMEM182 TMEM233 TMEM64 TMOD1 TMSB4Y TMTC1 TNFAIP2 TNKS2 TNNI1 TRAK2 TRAP1 TRPC4AP TTC7B TTLL7 TUBA1B TULP4 TXLNB UACA UBE2B UBE2D3 UBE2G1 UBE2R2 UBL3 UBQLN4 UBR3 UBXN2A UCP2 ULK2 UQCC1 UQCRC1 UQCRC2 USP13 USP15 USP24 USP25 USP47 VDAC1 VDAC2 VDAC3 VEGFB VEZF1 VWA5A VWA8 WDR1 WWP1 XIRP2 XPO6 YIPF7 ZBTB44 ZCRB1 ZDHHC5 ZFAND3 ZFP36L2 ZFP91 ZNF770 ZYG11B
